Paper: PMC3282994
Gene lists read by software from the paper's tables and supplementary files (Rummagene). Names were converted to human gene symbols, whatever the organism studied; row order is not kept.

Column: ijbsv08p0310.nxml--Gene_symbol
Caption: levels of genes representing major lipid metabolism pathways were measured. As shown in Table **3**  Messenger RNA expression of SREBP-regulated key genes in cholesterol and fatty acid synthesis pathways was reduced in human primary hepatocytes comparing treatment with 1B20 + simvastatin versus simvastatin aloneACSS2FDPSIDI1MVDHMGCRCYP51A1SCDFADS1FADS2PCSK9LDLR
Genes (11): ACSS2, CYP51A1, FADS1, FADS2, FDPS, HMGCR, IDI1, LDLR, MVD, PCSK9, SCD
